Paper: PMC9421164
Gene lists read by software from the paper's tables and supplementary files (Rummagene). Names were converted to human gene symbols, whatever the organism studied; row order is not kept.

Column: fmicb-13-949208.nxml--Site_no; fmicb-13-949208.nxml--Site_No
Caption: The hydrogeological information and land use patterns of various sampling sites are presented in **Table 1**  Hydrogeological information and land use patterns at various sampling sites in the Huixian karst groundwaters, ChinaD1D2D3D4D5D6D7D8D9D10D11D12D13
Genes (7): DIO3, MAB21L3, ACKR2, DIO2, USE1, UBA7, CENPX
